Paper: PMC10274808 (part 1 of 2)
Source: Rummagene, which extracts columns of genes from supplementary tables. Genes are given as human symbols even where the study used another organism, and not in the table's order.

Column: media-2.xlsx-Table_S15-Gene
Caption: (SSVI) algorithm 17 that scales well with thousands of genes and spots (Algorithm 1; **Supplementary Table 1**)
Genes (713): A2M, ABCA8, ABCC3, ABCC9, ACE2, ACSL5, ACTA2, ACTB, ACTC1, ACTG2, ACTN1, ADAM12, ADAM28, ADAMDEC1, ADAMTS9, ADAMTSL3, ADGRG6, ADH1B, ADIRF, AFP, AGPAT2, AGR2, AGR3, AGT, AHNAK2, AHSP, AIMP2, AKAP12, AKAP7, ALAS2, ALDH1A1, ALDOB, ALS2CL, AMN, ANGPT2, ANO1, ANO9, ANOS1, ANPEP, ANXA1, ANXA4, AOC1, APC2, APLNR, APLP1, APOA1, APOB, APOC3, APOE, AQP8, ARFGEF3, ARID3A, ARL4A, ARL4D, ASB2, ASCL2, ASPN, ASS1, ATP1B1, ATP6V1G2, BASP1, BCHE, BEX1, BEX2, BGN, BHLHE40, BMP4, BMP5, BOC, C19orf33, C1QTNF3, C1orf56, C3, C7, CA1, CAPN6, CAV1, CAV2, CCDC152, CCL11, CCL19, CCL2, CCL21, CCN1, CD14, CD19, CD24, CD52, CD68, CD74, CD9, CDH1, CDH17, CDH19, CDH5, CDHR2, CDHR5, CDS1, CDX2, CEACAM7, CEBPA, CEL, CELF3, CES1, CFL2, CGN, CHGA, CHL1, CHODL, CHP2, CHPT1, CHRM2, CHRM3, CHRNA3, CHST13, CKB, CLASP2, CLCA1, CLDN2, CLDN3, CLDN4, CLDN5, CLDN7, CLRN3, CMTM8, CNKSR1, CNN1, CNTN1, COL13A1, COL14A1, COL15A1, COL1A1, COL1A2, COL21A1, COL26A1, COL28A1, COL2A1, COL3A1, COL6A6, CORO1A, COXFA4L3, CPE, CPXM2, CRABP1, CRABP2, CRMP1, CRYAB, CSRP1, CTHRC1, CTSA, CTSC, CTSD, CTSH, CUBN, CXCL14, CYP26B1, CYP2C9, CYP2W1, DCN, DCX, DDC, DES, DGAT1, DHRS11, DLK1, DLL1, DMD, DNASE1, DNER, DPP6, DPT, DPYSL3, DSTN, EBF1, EBF2, EBF3, ECRG4, ECSCR, EDIL3, EDNRA, EFEMP1, EFNA1, EGFL6, EGFLAM, EGR1, EHBP1L1, ELAVL4, ELF3, ELMO3, ELN, ENC1, ENO2, EPCAM, EPHA2, EPS8L2, EPS8L3, ERBB3, ESPN, ETS1, ETS2, ETV6, EZR, F13A1, F2RL1, F3, FABP1, FABP2, FABP3, FABP4, FABP5, FAM3D, FBLN1, FBLN2, FBLN5, FBN1, FBXL16, FBXO32, FCGBP, FGFR3, FIBIN, FLNA, FLRT2, FLT3, FMO1, FN1, FNDC1, FOLH1, FOXA2, FOXD3, FOXF1, FOXF2, FOXP2, FOXS1, FRZB, FTH1, FTL, FXYD3, FZD6, FZD7, G0S2, GAL, GAP43, GAS1, GASK1B, GCG, GCNT1, GDAP1L1, GDF15, GFRA3, GGT1, GIPC2, GJA1, GJA4, GJA5, GK, GNG3, GNG4, GNS, GOLT1A, GPA33, GPC3, GPC6, GPR15LG, GPR160, GPR35, GPRC5A, GREM1, GREM2, GRK3, GSTA1, GSTA2, GUCA2A, GUCY1A1, HACD1, HAND1, HAND2, HBA1, HBA2, HBB, HBG1, HBG2, HBM, HBZ, HDHD3, HES6, HEYL, HHIP, HHLA2, HLA-B, HLA-DRA, HMGCS2, HMOX1, HNF4A, HOXA5, HOXB2, HOXB5, HPN, HSBP1L1, HSD17B2, HSPB1, HSPB7, HTRA1, HTRA3, ICAM1, ID1, ID2, IGFBP3, IGFBP5, IGFBP7, IGFN1, IHH, IL2RG, INA, INSM1, IRAG1, ISL2, ISLR, ITGA1, ITGA7, ITGA9, ITIH5, JAG1, JPH2, KCNH2, KCNJ8, KCNK3, KCNMA1, KCNMB1, KCTD12, KDR, KHK, KIF12, KIF1A, KIF21A, KIF5A, KIT, KLF2, KLF5, KRT17, KRT18, KRT19, KRT8, L1CAM, LAD1, LAMB3, LBH, LCN15, LDLRAD3, LGALS14, LGALS2, LGALS3, LGALS4, LGR5, LHFPL6, LIMS2, LLGL2, LMO2, LMOD1, LMTK1, LRIG1, LRRC3B, LRRC75A, LTB, LTC4S, LTK, LUM, LYN, LYVE1, LYZ, MADCAM1, MAF, MALL, MAMDC4, MAP1B, MAP2, MAP3K20, MAP6, MAPK10, MATN2, MCAM, MDH1, MEIS2, MELTF, MEP1A, MERTK, MEST, MFAP4, MGP, MIA, MISP, MKI67, MLLT11, MLXIPL, MMRN1, MOGAT2, MOGAT3, MOXD1, MPZ, MS4A4A, MSLN, MSRB3, MT-CO1, MT-ND2, MT1E, MT1F, MT1G, MT1H, MT1M, MT1X, MT2A, MTCL1, MTTP, MUC13, MUC17, MUC2, MXD1, MYC, MYH11, MYH14, MYL4, MYL6, MYL9, MYLK, MYO1A, MYO1D, MYO7B, MYOCD, NAALAD2, NBEA, NCALD, NCOA7, NDRG1, NDRG4, NEFL, NEFM, NET1, NEU1, NFIB, NGFR, NHERF1, NIBAN1, NID2, NKAIN4, NKX2-3, NKX3-2, NNAT, NOTCH3, NPNT, NPR3, NPY, NR2F1, NRP1, NRP2, NRSN1, NRTN, NSG1, NSG2, NTN1, NTRK3, NTS, OAT, OGN, OLFM1, OLFML2A, OLFML2B, OSR1, P2RX1, PADI2, PALLD, PAMR1, PARD6G, PAX5, PBLD, PBX3, PCP4, PCSK1N, PDE5A, PDGFC, PDLIM1, PDLIM3, PDLIM7, PECAM1, PEG10, PENK, PEPD, PERP, PHGR1, PHKG1, PHOX2A, PHOX2B, PITX1, PLK2, PLN, PLP1, PLVAP, PNCK, PODXL, POF1B, POSTN, PPARG, PPFIBP2, PPP1R12B, PPP1R1A, PPP1R3B, PRAC1, PRCP, PRKAR2B, PRND, PRPH, PRR13, PRR15L, PRRX1, PRSS3, PRSS35, PRSS8, PRUNE2, PSD, PTCH1, PTGIS, PTP4A1, PTPRB, PTPRC, PTPRD, PTX3, PYY, RAB17, RAB25, RAB29, RAB3C, RAB3IL1, RAD1, RAMP1, RAMP2, RARRES1, RASSF7, RBM47, RBP2, REEP6, RELN, RET, RGS2, RGS5, RHOF, RIMS3, RNASE1, RND2, RNF128, RNF6, RRAD, RSPO1, RSPO2, RTN1, S100A14, S100A4, S100A8, S100A9, S100B, S100P, SBSPON, SCARA5, SCG3, SCGN, SCT, SDCBP2, SELENOM, SELENOP, SEMA3D, SEMA5B, SEPTIN4, SERPINA1, SERPINE2, SERPINI1, SFRP1, SFRP2, SHISA3, SI, SLC15A1, SLC17A5, SLC19A3, SLC25A37, SLC25A4, SLC26A2, SLC26A3, SLC30A1, SLC30A10, SLC36A1, SLC37A4, SLC39A14, SLC39A5, SLC40A1, SLC44A4, SLC46A1, SLC5A12, SLC6A8, SLC7A7, SLIT3, SLMAP, SMIM22, SMIM24, SMOC2, SMTN, SNAI2, SNAP25, SNCG, SOAT2, SORBS1, SOX10, SOX6, SOX7, SPARC, SPARCL1, SPEG, SPINT1, SPINT2, SPOCK1, SPOCK3, SPP1, SRI, SRPX, SST, ST14, ST6GAL2, ST6GALNAC1, STAB2, STARD10, STMN1, STMN2, STMN4, STON2, SULF1, SULF2, SULT1A1, SULT1B1, SULT1E1, SVEP1, SVIL, SYNM, SYNPO, SYNPO2, SYT1, TACR2, TAGLN, TAGLN3, TBX2, TBX3, TCF21, TCIM, TDP2, TENM3, TENM4, TES, TFEB, TFF3, TFPI, TGFBI, THBS2, THSD4, THY1, TIE1, TJP3, TLX2, TM4SF1, TM4SF20, TMEM100, TMEM141, TMEM176A, TMEM176B, TMEM37, TMEM45B, TMEM59L, TMPRSS2, TMPRSS4, TNC, TNFSF10, TNMD, TNXB, TOP2A, TOX, TPM1, TPM2, TRAF5, TSPAN1, TSPAN11, TSPAN8, TTC9B, TTR, TTYH1, TUBA1A, TUBB2A, TUBB2B, UBE2C, UCHL1, UGT2A3, UGT2B17, UNC5B, USH1C, VAMP8, VAT1L, VCL, VGLL3, VIL1, VIM, VIP, VSTM2L, VWF, WFDC1, WIF1, WT1, XPNPEP2, ZFHX4, ZFP36, ZFPM2, ZG16

Column: media-2.xlsx-Table_S16-Gene
Caption: (SSVI) algorithm 17 that scales well with thousands of genes and spots (Algorithm 1; **Supplementary Table 1**)
Genes (660): ABCA5, ABCC3, ABCC9, ACE2, ACP5, ACSL5, ACTA2, ACTC1, ACTG2, ACTN1, ACY3, ADAM12, ADAMDEC1, ADD2, ADIRF, AFP, AGPAT2, AGR2, AGT, AHSP, AKAP12, AKAP7, ALDH1A1, ALDOB, ALKAL2, ALPI, ALS2CL, AMN, ANG, ANGPT2, ANKDD1B, ANO1, ANO9, ANOS1, ANPEP, ANXA1, ANXA4, AOC3, APLNR, APOA1, APOA4, APOB, APOC3, APOE, ARHGAP20, ARHGAP27, ARHGEF10L, ARHGEF16, ARID3A, ASAH1, ASCL2, ASPN, ASS1, ATP1A1, ATP2A3, ATP8B3, BAG2, BCHE, BEX1, BICDL2, BNIP3, BOC, BTNL3, C11orf86, C19orf33, C1QTNF12, C1QTNF3, C1R, C1orf56, C3, C3orf70, C7, CA1, CA7, CADPS2, CAMSAP3, CAPN6, CAVIN2, CCDC152, CCDC183, CCL19, CCL21, CCN1, CCN2, CD14, CD19, CD68, CD74, CD82, CDH17, CDH5, CDHR2, CDHR5, CDKN1A, CDKN2B, CDKN3, CDO1, CEACAM7, CEBPA, CEL, CES1, CES2, CGN, CGNL1, CHGA, CHP2, CHRNA3, CHST13, CKAP4, CKB, CLCA1, CLDN3, CLDN4, CLDN5, CLDN7, CLIC4, CLIC5, CLRN3, CMTM7, CNFN, CNKSR1, CNN1, CNP, CNTN1, COL12A1, COL14A1, COL1A1, COL1A2, COL2A1, COL3A1, COL5A3, COL6A6, COLEC12, COXFA4L3, CPE, CPS1, CPXM2, CRABP1, CRABP2, CRYAB, CSRP1, CST3, CTSA, CTSC, CTSD, CTSH, CUBN, CXCL13, CXCL14, CYP2W1, CYP3A5, CYTL1, DCN, DEFB1, DEGS2, DES, DGAT1, DGAT2, DHRS11, DLG2, DLK1, DNASE1, DPP7, DPT, DPYSL3, DSC2, DSTN, DUSP28, EBF1, EBF2, EBF3, ECSCR, EDNRA, EFNA1, EGFL6, EGFLAM, EGR3, ELAVL4, ELF3, ELMO3, ELN, ENPP7, EPCAM, EPHA1, EPHA3, EPS8L2, EPS8L3, ESAM, ESPN, ETS1, ETV6, EZR, F13A1, F3, FABP1, FABP2, FABP5, FAM3D, FAM89A, FBLN1, FBLN2, FBXO2, FBXO32, FCGBP, FGFR3, FIBIN, FJX1, FLNA, FLRT2, FLT3, FLT4, FMO1, FNDC1, FOS, FOSB, FOXA2, FOXD3, FOXF1, FOXF2, FRZB, FTH1, FTL, FXYD1, FXYD2, FXYD3, FZD1, G0S2, GADD45B, GAL, GALE, GALM, GAP43, GCG, GCHFR, GDNF, GDPD2, GFRA2, GFRA3, GGCX, GGT1, GJA1, GJA4, GK, GNG3, GNS, GOLT1A, GPA33, GPC3, GPM6A, GPR15LG, GREM1, GREM2, GRP, GSTA1, GSTA2, GUCA2A, GUCA2B, GUCY1A2, H1-2, HAND2, HBA1, HBA2, HBB, HBG1, HBG2, HBM, HBZ, HDHD3, HES6, HHIP, HLA-B, HMOX1, HNF4A, HOXB5, HPN, HSPB1, HSPB7, HSPB8, IGFBP3, IGFBP5, IGFBP7, IGFN1, IGSF9, IL17D, IL40, INAVA, INSM1, ISL2, ISLR, ITGA1, ITGA7, ITIH5, JAG1, KCND3, KCNJ8, KCNMA1, KCNMB1, KCNS3, KHK, KIF12, KIF16B, KIT, KLF2, KLF4, KRT17, KRT18, KRT19, KRT8, L1CAM, LAD1, LAMB3, LBH, LDB2, LDB3, LGALS1, LGALS14, LGALS2, LGALS3, LGALS4, LGI2, LGR5, LHFPL6, LMOD1, LMTK1, LPIN3, LRIG1, LRRC17, LRRC75A, LRRN1, LTBP1, LUM, LYVE1, MADCAM1, MALL, MAMDC4, MAP1B, MAP6, MAPK13, MARCKS, MARVELD3, MATN2, MELTF, MEP1A, MERTK, MEST, METRN, MFAP4, MGP, MIA, MISP, MKI67, MLXIPL, MMP16, MMRN1, MOGAT2, MOGAT3, MPZ, MSC, MSLN, MSRB1, MSRB3, MST1, MT1F, MT1G, MT1H, MT1M, MT1X, MT2A, MTCL1, MTTP, MUC12, MUC13, MUC17, MUC2, MVP, MYC, MYH11, MYH14, MYL9, MYLK, MYO1A, MYO7B, NAPRT, NAV3, NCALD, NDRG1, NEFM, NEU1, NGEF, NGFR, NHERF1, NHERF4, NHSL1, NID2, NKX2-3, NNAT, NR1H4, NR2F1, NR2F2, NR4A1, NR4A2, NRP1, NRTN, NTRK3, NTS, OAT, OGN, OLFM1, OLFML2A, OLFML2B, OLFML3, OSR1, OXT, P2RX1, P2RY11, PADI2, PAMR1, PAPSS2, PAQR4, PARM1, PAX5, PBLD, PBX3, PCK1, PCK2, PCP4, PCSK1N, PDGFC, PDGFD, PDLIM1, PDLIM3, PDLIM7, PECAM1, PEG10, PEG3, PENK, PEPD, PERP, PGPEP1, PHGR1, PHOX2A, PHOX2B, PIP5K1B, PITX1, PKP3, PLAC9, PLAT, PLEKHG6, PLK2, PLP1, PLVAP, PNCK, POF1B, POSTN, PPP1R1A, PPY, PRAC1, PRAP1, PRCP, PRKAR2B, PRND, PROC, PRPF39, PRPH, PRR13, PRRT1, PRRX1, PRSS23, PRSS3, PRSS35, PRSS8, PSD, PTN, PTPRB, PTPRC, PTPRD, PTX3, PYY, RAB17, RAMP1, RARRES1, RBM47, RBP2, RBP4, RBPMS, RDH10, RDH5, RELN, REN, RGCC, RGL1, RGMA, RGS2, RGS5, RHOF, RHOJ, RIPOR2, RNASE1, RNF128, RNF186, RSPO1, RSPO2, RTN1, RUNDC3A, S100A14, S100B, SBSPON, SCT, SDCBP2, SELENOP, SEMA3B, SEMA3G, SEMA5A, SEMA5B, SEPTIN11, SERPINA1, SERPINE2, SERPINF1, SETD7, SFRP1, SFRP2, SHISA3, SI, SLC15A1, SLC19A3, SLC1A1, SLC23A3, SLC25A4, SLC26A2, SLC26A3, SLC27A2, SLC2A5, SLC36A2, SLC37A4, SLC39A4, SLC39A5, SLC3A1, SLC40A1, SLC44A4, SLC46A1, SLC46A3, SLC51B, SLC5A12, SLC6A19, SLC6A8, SLC7A7, SLC9A3, SLIT3, SLITRK6, SLMAP, SLPI, SMIM22, SMIM24, SMLR1, SMOC2, SMTN, SNCG, SOAT2, SOCS3, SORL1, SOX10, SOX6, SPARC, SPARCL1, SPEG, SPINT1, SPINT2, SPP1, SRPX, SST, ST3GAL5, ST8SIA1, STMN2, STMN4, SULF2, SULT1B1, SULT1C2, SUSD2, SVIL, SYNC, SYNM, SYNPO2, TACR2, TAGLN, TAGLN3, TCF21, TENM3, TFEC, TFF3, TFPI, TGFB1, TGM2, THBD, THBS2, THY1, TJP3, TLCD5, TM4SF1, TM4SF20, TM4SF4, TMBIM1, TMEM119, TMEM141, TMEM176A, TMEM176B, TMEM184A, TMEM37, TMEM45B, TMPRSS2, TMPRSS4, TNFRSF14, TNMD, TNXB, TOP2A, TOX, TPH1, TPM1, TPM2, TPPP3, TPSG1, TRIM63, TRIM69, TSPAN1, TSPAN11, TSPAN8, TTC9B, TTR, TTYH1, TUBA1A, TUBB2A, TUBB2B, TUBB3, TWIST1, TWIST2, UBAP2, UBE2C, UCHL1, UGT2B17, UNC5B, UNC5CL, UPK3A, UPK3B, USH1C, VAMP8, VCL, VIL1, VIM, VIP, VWF, WDR54, WFDC1, WIF1, WNT11, WT1, XDH, XPNPEP2, ZFP36, ZFPM2, ZG16, ZNF239

Column: media-2.xlsx-Table_S17-Gene
Caption: (SSVI) algorithm 17 that scales well with thousands of genes and spots (Algorithm 1; **Supplementary Table 1**)
Genes (1024): A2M, ABCA5, ABCB1, ABCC9, ABCD3, ABCG1, ABCG2, ABHD17C, ABHD3, ABRACL, ACAA2, ACAP1, ACAT2, ACE2, ACHE, ACKR1, ACOX1, ACSS2, ACTA2, ACTB, ACTC1, ACTG1, ACTG2, ADAM33, ADAM9, ADAMDEC1, ADAMTS1, ADGRA2, ADH1B, ADIRF, ADM, ADTRP, AEBP1, AGR2, AHCYL2, AKAP12, AKAP19, AKAP7, AKR1B10, ALAS1, ALDH18A1, ALDOC, ANKRD37, ANKRD40CL, ANPEP, ANTXR2, ANXA1, ANXA2, ANXA4, AOC1, AOC3, AOPEP, AP1AR, APLNR, APOD, APOE, APPL2, AQP8, AREG, ARHGAP45, ARHGDIB, ARL14, ARL4A, ARL5B, ARL6IP5, ARPC3, ARRDC4, ASCL2, ASPN, ASS1, ATE1, ATF3, ATOSB, ATP1A1, ATP1B1, ATP1B3, ATP5MK, ATP5PF, ATP6V1G1, ATP8A1, B2M, B3GALT5, B3GNT5, B4GALT1, B4GALT4, BCAR3, BCAS1, BCL10, BDKRB2, BEST4, BEX3, BGN, BHLHE40, BHLHE41, BIRC3, BMP2, BMP3, BNIP5, BTG2, BTNL3, BTNL8, C11orf86, C11orf96, C12orf75, C18orf32, C1QB, C1QTNF1, C1R, C1S, C1orf116, C1orf210, C2CD2L, C3, C3orf85, C7, C8orf33, CA1, CA2, CA4, CA7, CAB39, CALD1, CALM1, CAMK2N1, CAPN2, CAPN8, CASP10, CASP7, CAV1, CAVIN2, CAVIN3, CCDC3, CCDC80, CCL15, CCL19, CCL20, CCL21, CCL28, CCN1, CCN2, CCNB2, CCNG2, CCNYL1, CD14, CD164, CD177, CD19, CD24, CD52, CD55, CD74, CD79A, CD79B, CD81, CD9, CDA, CDC42EP3, CDC50B, CDCA3, CDCA7, CDH1, CDH17, CDH5, CDHR2, CDHR5, CDKN1A, CDKN2B, CDV3, CEACAM1, CEACAM5, CEACAM6, CEACAM7, CEBPD, CEBPG, CES1, CES2, CES3, CFD, CFDP1, CFH, CFL2, CGN, CHGA, CHMP1B, CHMP2B, CHMP5, CHP1, CHP2, CHRDL1, CHRNA3, CIDEC, CKB, CKS2, CLASP2, CLCA1, CLCA4, CLCN2, CLCN3, CLDN23, CLDN4, CLDN5, CLDN7, CLDN8, CLIC5, CLSTN3, CLU, CMAS, CNIH4, CNKSR3, CNN1, CNNM4, CNST, COBL, COL12A1, COL17A1, COL18A1, COL1A1, COL1A2, COL3A1, COL4A1, COL4A2, COL6A1, COL6A2, COL6A3, CORO1A, CORO2A, COX17, COX7A1, COX7B, COXFA4L3, CPE, CPNE8, CRIP2, CRYAB, CRYBG2, CSPG4, CSRP1, CSRP2, CTNNA1, CTNND1, CTSA, CTSC, CTSD, CTSH, CTSL, CTSS, CTSZ, CXADR, CXCL12, CXCL14, CYCS, CYFIP1, CYP3A5, CYSTM1, DAZAP2, DCK, DCN, DDIT4, DDX60, DEDD2, DEF6, DEFB1, DENND2A, DEPP1, DES, DHCR24, DHRS9, DKK3, DMBT1, DNAJB1, DSC2, DSG2, DUOX2, DUSP1, DUSP5, DUSP6, DYNLL1, EBF1, EDN1, EDN3, EEF2K, EFEMP1, EFNA1, EFNB2, EGFL7, EGLN1, EGLN3, EGR1, ELAVL4, ELF4, ELN, EMILIN1, EMP1, ENDOD1, EPB41L4B, EPCAM, EPHA2, EPPK1, EPS8, EPS8L1, ERLN, ERO1A, ERRFI1, ETS1, ETS2, ETV6, EVL, EZR, F11R, F2RL1, F3, FABP1, FABP2, FABP5, FADS3, FAM107A, FAM110C, FAM13A, FAM177A1, FAM3D, FAM43A, FBLN1, FBLN2, FBXO32, FCGBP, FDCSP, FDFT1, FDPS, FEM1C, FGFBP1, FHL1, FHL2, FLNA, FLNB, FLNC, FLT3, FMO5, FN1, FOS, FOSB, FOXA2, FOXF1, FOXF2, FRMD4B, FRZB, FSTL1, FTH1, FUCA1, FXYD3, FXYD6, GADD45A, GAL, GALNT12, GALNT7, GAP43, GBP3, GCG, GCNT3, GDA, GDF15, GDPD2, GGA2, GGT5, GHITM, GJA4, GLDN, GLRX, GLTP, GMFG, GNA13, GNG11, GNG12, GNG5, GPA33, GPD1L, GPD2, GPNMB, GPR153, GPRC5A, GPX3, GRAMD2B, GREM1, GREM2, GRTP1, GSKIP, GSN, GUCA2A, GUCA2B, GUCY2C, GYPC, H1-2, H2AC6, H2AZ1, H2BC5, HAND2, HBA2, HBB, HBEGF, HCLS1, HEPACAM2, HEPH, HES6, HHLA2, HIGD1A, HINT1, HK2, HKDC1, HLA-A, HLA-B, HLA-C, HLA-DMA, HLA-DMB, HLA-DPA1, HLA-DPB1, HLA-DQB1, HLA-DRA, HLA-DRB1, HLA-F, HMCN2, HMGB2, HMGCR, HMGCS1, HPGD, HSBP1L1, HSD17B11, HSD17B2, HSPA1A, HSPA1B, HSPB3, HSPB6, HTATIP2, IBTK, ICAM2, ID1, IDI1, IDS, IER2, IER3, IFI27, IFITM2, IFITM3, IFNGR1, IFNGR2, IFRD1, IGFBP3, IGFBP5, IGFBP6, IGFBP7, IGSF9, IL10RB, IL1B, IL22RA1, IL2RG, IL32, IL6R, INAVA, INO80C, INPP1, INSIG1, INSL5, INSM1, IQGAP2, IRAG1, IRF6, IRF8, ISG20, ITGA1, ITGA5, ITGA7, ITGB2, ITIH5, ITLN1, ITM2A, ITM2B, ITPRID2, IVNS1ABP, JCHAIN, JOSD1, JPT1, JUN, JUND, JUP, KCNJ8, KCNK1, KCNK5, KCNMB1, KCTD5, KIAA1217, KIAA1671, KIT, KLF10, KLF2, KLF3, KLF4, KLF6, KRT20, KRT8, LAMA1, LAMA3, LAMA4, LAMB3, LAMC1, LAMC2, LAMTOR3, LAPTM5, LCN2, LDHA, LDLR, LGALS1, LGALS3, LGALS9C, LGR4, LGR5, LIMD2, LIPH, LITAF, LMO7, LMOD1, LMTK2, LPIN2, LRP4, LRRC1, LRRC19, LRRC75A, LSP1, LSR, LTB, LTK, LUM, LY75, LYPD8, LYZ, MACIR, MADCAM1, MAFF, MAL2, MALL, MAOA, MAP1B, MAP1LC3B, MAPK6, MARCKS, MARVELD3, MBOAT2, MCAM, MCL1, MCM3, MCM6, MCUR1, MDK, MEP1A, MERTK, METRNL, MFAP4, MFGE8, MFSD2A, MGAT4A, MGP, MGST1, MGST3, MIDN, MIER3, MISP, MKI67, MMP2, MMP28, MMUT, MOB3B, MPC1, MRGPRF, MS4A12, MSL3, MSLN, MSMO1, MSN, MT-CO1, MT1G, MT1H, MT1M, MT1X, MTMR11, MUC12, MUC13, MUC17, MVD, MXD1, MXI1, MYADM, MYC, MYH11, MYL12A, MYL12B, MYL9, MYLK, MYO15B, MYO1D, MYO1E, MYO5B, MYORG, NAAA, NAMPT, NCEH1, NCF1, NCK1, NCOA7, NDFIP2, NDRG1, NDUFA1, NEDD9, NET1, NEXN, NHERF1, NHERF4, NIBAN1, NKX2-3, NNMT, NOTCH3, NPAS2, NPC1, NPEPPS, NR1I2, NR3C2, NR4A1, NT5C3A, NUSAP1, OAF, OAS1, OCIAD2, OCLN, ODC1, OGN, OLFM4, OLFML3, OSTM1, OTOP2, P2RX1, P2RY1, P3H2, P4HA2, PACSIN2, PADI2, PAG1, PALLD, PAM, PANK3, PAPSS2, PARD6B, PARM1, PARP1, PARP12, PARP4, PAX5, PBLD, PCK1, PCOLCE, PCSK1N, PCSK6, PDCD4, PDCD6IP, PDE9A, PDGFRB, PDLIM1, PDLIM3, PDLIM7, PECAM1, PELI1, PERP, PEX26, PFDN4, PFKP, PGCKA1, PHGR1, PHLDA2, PHOX2B, PI3, PIGR, PIGZ, PIM1, PIP5K1B, PITX1, PKIB, PLA2G10, PLA2G2A, PLAAT2, PLAC8, PLAC9, PLAUR, PLCD3, PLCXD1, PLD1, PLEKHA2, PLEKHB2, PLGRKT, PLIN3, PLK3, PLOD2, PLP1, PLPP1, PLS1, PMP22, PNP, PNPLA2, PODN, POF1B, PON2, POSTN, POU5F1, PPARD, PPARG, PPP1R14A, PPP1R14C, PPP1R15A, PPP2CB, PRAP1, PRCP, PRDM1, PRDX6, PRELID2, PRELID3B, PRELP, PRKAG2, PRKCD, PRR13, PRR15, PRR15L, PRSS22, PRSS23, PRSS3, PRUNE2, PSCA, PTGDS, PTGER4, PTK6, PTP4A1, PTP4A3, PTPN21, PTPRB, PTPRC, PTPRF, PTPRH, PTPRJ, PTTG1, PTTG1IP, PYROXD1, PYY, RAB11FIP1, RAB6A, RAB9A, RAC2, RANBP1, RAP1B, RAP2B, RASGRP2, RBM47, RBPMS, RCAN1, RCAN2, REG4, RETREG1, RETSAT, RGMB, RGS2, RGS5, RHOB, RHOF, RHOU, RHPN2, RIOK3, RIT1, RND3, RNF103, RNF128, RNF152, RNF19B, RNF7, RPL22, RPL22L1, RPS23, RRAGC, RRM2, RSAD2, RSPO1, RSPO2, RTN4, S100A10, S100A4, S100B, S100P, SAMD9, SAT1, SC5D, SCARB1, SCIN, SCNN1B, SCNN1G, SDCBP2, SDHD, SEC14L1, SECTM1, SELENOK, SELENOM, SELENOP, SELENOS, SEMA3C, SEMA4B, SEMA6A, SEPHS2, SEPTIN1, SERPINB1, SERPINB8, SERPING1, SERTAD1, SF3B6, SFN, SGCA, SGK1, SGK2, SH3BGRL2, SHOC2, SI, SIAE, SIPA1L3, SKP1, SLC16A1, SLC16A3, SLC16A9, SLC17A4, SLC17A5, SLC1A1, SLC20A1, SLC20A2, SLC25A24, SLC25A25, SLC25A5, SLC26A2, SLC26A3, SLC2A1, SLC35D1, SLC35D2, SLC35F2, SLC39A14, SLC3A1, SLC40A1, SLC46A3, SLC4A4, SLC51B, SLC5A1, SLC60A1, SLC6A19, SLC6A8, SLC9A3, SLCO2A1, SLPI, SMAD3, SMAP2, SMIM14, SMIM24, SMIM31, SMIM5, SMOC2, SMPD1, SMPDL3A, SNCG, SNRK, SNRPD1, SNRPN, SNX9, SOCS3, SORBS1, SORL1, SOWAHA, SOWAHC, SOX10, SOX6, SP100, SPARC, SPARCL1, SPATS2L, SPEG, SPIB, SPINK5, SPINT2, SPPL2A, SPRY2, SPTSSA, SQLE, SQSTM1, SRGN, SRI, SRSF5, SST, ST3GAL4, STK17A, STK24, STMN1, STOM, STX3, STYK1, SULT1A2, SULT1B1, SUSD6, SYNPO2, SYTL2, TAGLN, TAX1BP3, TBX10, TBX2, TCEAL3, TCEAL4, TCF3, TCF7L2, TCIM, TDP2, TENT5A, TESK2, TFF1, TFG, TFPI, TFRC, TGFB1I1, TGFBR3, TGM2, THBS1, THY1, TICAM1, TIMP3, TLCD4, TLNRD1, TLR3, TM4SF1, TMBIM1, TMCC3, TMCO1, TMEM158, TMEM164, TMEM171, TMEM236, TMEM238L, TMEM37, TMEM45B, TMEM59, TMEM94, TMEM97, TMIGD1, TMPRSS2, TMPRSS4, TMSB4X, TNC, TNFRSF12A, TNFRSF21, TNFSF10, TNS1, TNXB, TOP2A, TOX, TP53I3, TP53INP1, TP53INP2, TPH1, TPM1, TPM2, TPM4, TPMT, TPPP3, TPSB2, TRIB1, TRIM15, TRIM31, TRPM6, TSC22D1, TSC22D2, TSPAN1, TSPAN3, TSPAN7, TSPAN8, TTC22, TUBA1A, TUBAL3, TUBB2A, TUBB2B, TUBB6, TUFT1, TXN, TXNDC17, TYROBP, UAP1, UBC, UBE2B, UBE2C, UCP2, UGCG, UGDH, UGP2, UNC5B, UPP1, URAD, USP53, VAPA, VAT1, VDAC1, VDAC2, VDR, VEGFA, VIM, VIP, VIPR1, VMP1, VPS26C, VPS4B, VWF, WASL, WFDC1, WIPF1, WT1, XDH, YOD1, YWHAZ, ZC3H12A, ZEB2, ZFAND2A, ZFAND5, ZFP36, ZG16, ZNF706
